Source: Rummagene, which extracts columns of genes from supplementary tables. Genes are given as human symbols even where the study used another organism, and not in the table's order.

Genes (41): ANK2 CCND2 PLAC9 ZBTB16 TNXB CADM1 KIF26B THBS4 PRELP MGP GSN COL14A1 ALDH1A1 CRIP1 TMSB4X LTBP4 CFH COL11A1 GALNT5 TPPP3 SDC1 PLPP4 CNN2 C1S ANGPTL1 F2R SPTBN1 ABI3BP PI16 CHRDL1 NFIA CAPN6 TSC22D3 CD34 ELN GPM6B SLC29A1 DCN MT2A FSCN1 PODN
Column: NIHMS1854087-supplement-2.xlsx-A_CAF_expression_signatures-Inflammatory_CAFs
Caption: CAF diversity by scoring for signatures of pan-cancer CAF subtypes (Figures 1D and S1G; **Table S3**)

Genes (46): MDK COL5A2 TNFRSF19 SPARC NRP2 TENM2 CHST15 ARL4C CSMD2 SOX11 TRIM59 COL11A1 ADAM12 SALL4 RNF144A TBC1D2 ADAMTSL1 CORIN GJB2 CTSB FN1 C1QTNF6 NFIA NTM TENM3 COL1A1 GALNT5 MMP11 COL3A1 PLPP4 HOXB5 LRRC15 GREM1 SDC1 FABP5 ADAMTS12 CADM1 KIF26B MGP CPXM1 COL1A2 CTHRC1 MFAP2 POSTN KIAA1217 COL10A1
Column: NIHMS1854087-supplement-2.xlsx-A_CAF_expression_signatures-Desmoplastic_CAFs
Caption: CAF diversity by scoring for signatures of pan-cancer CAF subtypes (Figures 1D and S1G; **Table S3**)

Genes (50): ESAM FBLN5 HIGD1B ADAP2 FRMD3 KCNJ8 COXFA4L2 MEF2C PDGFRA PPP1R14A SEMA5B DCN COX4I2 LAMA5 GPR4 LUM ITGA7 PDGFA ARHGAP15 MOCS1 LDB3 LTBP2 SORT1 TINAGL1 AVPR1A CLMN ISYNA1 TRPC6 FOXS1 CDH6 MMP2 GJA4 INPP4B GJC1 MCAM CSPG4 EPAS1 SLC38A11 MFAP4 SH2D3C NOTCH3 PARM1 APOD ADGRF5 PTP4A3 ADAMTS4 RGS5 CD36 APOLD1 ATP1B2
Column: NIHMS1854087-supplement-2.xlsx-A_CAF_expression_signatures-Myofibroblasts
Caption: CAF diversity by scoring for signatures of pan-cancer CAF subtypes (Figures 1D and S1G; **Table S3**)

Genes (44): RPS4Y1 SFRP2 HSPG2 PRNP GMFG FAM178B LRRC32 PPIC ANGPTL2 COL1A2 ECRG4 DCN ECM1 ASPN HFE AQP1 CA8 COL5A1 BCL11A GPM6B COL1A1 PRAME ABI3BP ISLR CTSK TM4SF1 EPHA7 TFAP2A DLX5 NBL1 CTHRC1 TMSB4X CERCAM RPS26 COL6A3 EFEMP1 RAB31 PODN FMO2 SULF1 NTRK3 SPARC SFRP4 FABP7
Column: NIHMS1854087-supplement-2.xlsx-A_CAF_expression_signatures-Inflammatory_CAF-2
Caption: CAF diversity by scoring for signatures of pan-cancer CAF subtypes (Figures 1D and S1G; **Table S3**)

Genes (46): HS6ST2 PKNOX2 THEMIS2 MET MYO18B CYTL1 ASB5 CD82 ANK1 MUSK FGFR4 POPDC3 MYF5 IP6K3 ALS2CL TNFSF15 CLEC18C NCAM1 KLHL41 THBD TRIM72 CHRNA1 KCNN3 ITGA7 PARM1 SGCA TMT1B PKP1 LCE3A MYF6 HSD17B6 CCKAR MEGF10 MYH14 PROX1 MYMX CALN1 CLEC18A CDH15 CSDC2 LRRC17 PAX7 RBP1 ADAMTS16 CLEC18B RAPSN
Column: NIHMS1854087-supplement-2.xlsx-A_CAF_expression_signatures-Proliferative_CAFs
Caption: CAF diversity by scoring for signatures of pan-cancer CAF subtypes (Figures 1D and S1G; **Table S3**)

Genes (96): HES4 LURAP1L LRRC1 TP53I11 ZNF750 SHC4 KRT7 EHF PHLDA2 GLIPR2 CBLC SPATA2L KRT86 PRR15L NCMAP RNF144B TMEM79 KRT6B CALML5 WFDC2 AZGP1 ERBB3 VTCN1 HEY2 SLPI GPRC5A TM4SF1 TGFA SQOR AREG ELAPOR1 RARRES1 LLGL2 SUSD4 MMP7 RHOV MAL2 ALCAM TNFRSF12A C5orf46 TTYH1 PLAUR OBP2B SAT1 ALDH3B2 MAPRE2 ARHGEF10L FES QPCT FXYD3 RASSF4 RERG LGALS3 TMC4 CCDC9B TMPRSS2 EFNA5 AEN ACSL1 PKP1 EDN1 KCNN4 S100A14 SEMA3E KCNK5 DBNDD2 CHPT1 ELF3 MOB3B PIM1 DEPP1 CLDN3 TMPRSS5 PLEKHB1 NET1 GUCY1A1 ANXA8L1 CLDN4 KRT81 SMAGP PROM1 KIT GABRP KRT19 CDCP1 CLN6 CCL28 BAIAP2 AIF1L CRACR2B CLDN7 NECTIN4 TRPV4 FAM221A INHBA SLC34A2
Column: NIHMS1854087-supplement-2.xlsx-B_ACC_meta-signatures-Luminal
Caption: CAF diversity by scoring for signatures of pan-cancer CAF subtypes (Figures 1D and S1G; **Table S3**)

Genes (88): FBLN1 EPHB6 FBXO32 TP73 COL5A2 COL17A1 FAM178B PSAP P3H2 C1R SEMA4F TBC1D25 PTPRE SERPINF1 WDFY1 A2M TBK1 CCN2 DHRS3 ROR2 COL9A1 JAM3 PALM2AKAP2 OSTM1 SACK1B CERS3 PRNP VAMP1 LEF1 THBS2 ABCG1 TP63 MMP2 TNS4 DUSP2 LAMB1 F3 CYBRD1 SCPEP1 TBC1D9 PDP1 COL16A1 GASK1B JUNB EDNRA TEF DKK3 PDGFRA ZNF385A SNCA BOC ANKRD65 MAOA PEG3 SNAI2 NTF4 ZDHHC3 MARVELD1 ST6GAL2 PLAT RGL1 EGR1 LAMA3 SEMA4A CMKLR1 ITGB1 LAMB3 SEC24D OSMR GEM MXRA5 LIMA1 CCND2 ITGA6 COL4A1 PDPN GRAMD2B ST8SIA6 ACVR2A NID1 COLEC11 IRX4 JAG2 WLS TSHZ3 COL1A2 MATN2 GAS6
Column: NIHMS1854087-supplement-2.xlsx-B_ACC_meta-signatures-Myoepithelial
Caption: CAF diversity by scoring for signatures of pan-cancer CAF subtypes (Figures 1D and S1G; **Table S3**)

Genes (95): PRDM4 CENPH PLIN2 TCF19 SMOC2 MATN1 TIMELESS TK1 CENPU FEN1 RFC4 TYMS RACGAP1 SCD PI4K2A NUSAP1 CENPW TANGO2 KIF2C CEP152 ORC6 DSN1 CHI3L1 SLC25A28 CCNB1 CEP76 ABHD4 SNRNP25 PRIM1 POGLUT2 PLA2G15 RARRES2 SPDL1 STARD3NL CENPF RAD54L PUS7 ZWINT CHEK2 C5orf34 ZWILCH MAD2L1 FANCG ABHD3 RPS4Y1 MCM4 BBS10 CENPM TTI2 EGFL7 ANLN FANCI MIS18A TOR3A FAM216A NCAPD2 TIMM8A GINS2 IFI27L1 SLC25A1 PRPS1 FAM229B MASTL PCGF6 CKAP2 DCLRE1B MCM6 HACD1 KNSTRN CENPN REEP4 CCT6B ZNF165 CMC4 IMPDH1 UBE2T SFR1 VRK1 FAM161A CNTROB ATAD2 PCLAF TMSB15A PTTG1 POLD3 SMPDL3B RNASEH2A TCN2 TOX DDAH1 EMB ATPAF2 CDCA7 WDHD1 MXD3
Column: NIHMS1854087-supplement-2.xlsx-B_ACC_meta-signatures-Cell_Cycle
Caption: CAF diversity by scoring for signatures of pan-cancer CAF subtypes (Figures 1D and S1G; **Table S3**)

Genes (90): ATP5MK RHOJ OST4 TMEM205 IFI27L2 IFITM1 CBR3 CHI3L1 ATP5MF TBX18 C1S COX6C SH3BGRL3 UBL5 POLR2L ANAPC11 FOLR1 SURF1 SNRPD2 MGST3 GYPC PRSS21 RABIF MIA ELOB SMIM3 ATP5IF1 TOMM7 TXN SEC61G TAGLN EFEMP1 COX8A SEL1L3 NDUFB3 ECRG4 GNG5 LSM7 PPP1R14A COMMD8 EVA1C SNRPG UQCR10 CTSL HSPB1 IGFBP5 COXFA4 NDUFS5 NNMT COX7A2 UQCRH NDUFA1 SCRG1 MT2A LGALS1 ATP5MG EDF1 DPM3 DAD1 RAB29 UQCRQ MYLK TPM2 NDUFB4 RPL36AL NDUFB9 COX7C ROMO1 ACTA2 PSMA7 IFITM3 MYH11 VWA1 NDUFC1 IFITM2 ATP5ME CHCHD2 PFN1 APOD POLR2I B2M COX5B HLA-DPB1 COPS9 NDUFB6 COX6B1 S100A11 ATP5PF TMEM42 TMSB4X
Column: NIHMS1854087-supplement-2.xlsx-B_ACC_meta-signatures-Oxidative_Phosphorylation
Caption: CAF diversity by scoring for signatures of pan-cancer CAF subtypes (Figures 1D and S1G; **Table S3**)

Genes (48): KRT15 NECTIN4 PROM1 PKP1 ELF3 TMEM123 EGR2 LAMB1 CMTM7 MMP7 ANXA8L1 ATP1B1 WFDC2 ANXA8 NR4A1 SLPI ACTB CXADR TMPRSS2 GUCY1A1 EHF ACTG2 KYNU C5orf46 NOTCH3 LGALS3 OSR1 FSCN1 EGR1 ACTA2 TNS4 GAS6 ATP1B3 MYADM SYNJ2 TAGLN CLDN3 LMO4 NEBL ANXA2 MYLK ITPR2 NFIB PDZK1 CCND1 CCN1 TFAP2C INHBA
Column: NIHMS1854087-supplement-2.xlsx-C_ACC5_pri-recurrence_diff_exp-Gene
Caption: CAF diversity by scoring for signatures of pan-cancer CAF subtypes (Figures 1D and S1G; **Table S3**)

Genes (44): CCNL2 MBTPS1 JUNB RPL27 CD59 CTNNB1 ERRFI1 VCAN ILF3 ANKRD10 NREP SERPINE2 MAGED1 NFAT5 DDX5 SRSF6 PYGB RPS27 CYP4X1 EDIL3 MARCKS TUBA1A PAM TRAK1 ABCA13 RPS29 PXDN FAM178B TUBB2B SAT1 STAT3 NTRK2 ANKRD36 SRSF1 JAM3 RPL38 EEF2 ZFAND5 IGF1R POLR2L COL9A1 APP WNK2 ARRDC3
Column: NIHMS1854087-supplement-2.xlsx-D_ACC7_pri-LN_diff_exp-Gene
Caption: CAF diversity by scoring for signatures of pan-cancer CAF subtypes (Figures 1D and S1G; **Table S3**)

Genes (41): SHISA5 CCDC30 EAPP RERG UBE2H TMEM9B TMPRSS2 ETV6 CDKN1A OPA1 CDKN2A BST2 BARX2 CRYAB SLPI SRSF5 NBEAL2 SLC34A2 NCMAP BROX MB C5orf46 WFDC2 RNF24 ADGRV1 ACIN1 KRT15 PTP4A2 CRIP2 TMSB4X ULK3 ZNF397 ADGRG1 TMEM134 RECQL5 ALDH2 SYNJ2 CLPSL1 ZNF24 CES2 FAM107A
Column: NIHMS1854087-supplement-2.xlsx-E_ACC22_pri-LN_diff_exp-Gene
Caption: CAF diversity by scoring for signatures of pan-cancer CAF subtypes (Figures 1D and S1G; **Table S3**)

Genes (36): SERPING1 RPL23 THY1 COL1A2 EIF5A ACTG2 PLN C1R KRT16 KRT14 VCAN PXDN LAMB1 MFGE8 HSPA8 PFN1 SELENOP RPL38 PDE9A FMOD NRP2 MT1X SYT8 LOXL2 SOX4 EYA4 B2M YWHAE SCPEP1 RPL26 CLDN10 ECRG4 SRSF6 GRN RPS4Y1 PTEN
Column: NIHMS1854087-supplement-2.xlsx-F_Solid-crib_myoepi_diff_exp-Gene
Caption: CAF diversity by scoring for signatures of pan-cancer CAF subtypes (Figures 1D and S1G; **Table S3**)

Genes (39): RERG KRT19 GAS2 GPX3 TUBB UTY RPLP0 GPC4 TRIM38 TTYH1 LMO4 HEY2 NTRK2 HS3ST1 SLCO1B3 GMFG MT1E RPS4X SYT8 DSG3 SORL1 MGP MYEOV PHGDH ALPL CDKN1A AXL GUCY1A1 PDLIM1 KIT PNMA5 ROBO3 TNNI2 SYTL3 RPS4Y1 IFI27 BST2 TBC1D8 B2M
Column: NIHMS1854087-supplement-2.xlsx-G_Solid-crib_luminal_diff_exp-Gene
Caption: CAF diversity by scoring for signatures of pan-cancer CAF subtypes (Figures 1D and S1G; **Table S3**)

Paper: PMC9760094
